Paper: PMC7615944
Gene lists read by software from the paper's tables and supplementary files (Rummagene). Names were converted to human gene symbols, whatever the organism studied; row order is not kept.

Column: EMS193709-supplement-Supplemental_Table_1.xlsx-IP-MS-Unnamed_1
Genes (2161): A2M, AAAS, AARS1, AARS2, AASDHPPT, ABCC1, ABCD1, ABCD3, ABCE1, ABCF1, ABCF2, ABHD10, ABHD5, ABI1, ABL1, ACAA2, ACAD9, ACADM, ACADVL, ACAT1, ACAT2, ACBD3, ACIN1, ACLY, ACO2, ACOT13, ACOT7, ACOT8, ACOX1, ACOX3, ACP1, ACSF3, ACSL3, ACSL4, ACSS1, ACTB, ACTC1, ACTL6A, ACTN1, ACTR1A, ACTR2, ACTR3, ACTR5, ADAM10, ADAR, ADD1, ADK, ADNP, ADRM1, ADSL, AEBP1, AFDN, AFF1, AFG3L2, AGK, AGPAT5, AGPS, AGR2, AHCTF1, AHCY, AHCYL2, AHDC1, AHNAK, AHSA1, AIFM1, AIMP1, AIMP2, AIP, AK2, AK3, AKAP8L, AKR1B1, ALB, ALDH16A1, ALDH18A1, ALDH2, ALDH5A1, ALDOA, ALDOC, ALG5, ALOX5, ALOX5AP, ALYREF, ANKRD30A, ANP32B, ANP32E, ANXA1, ANXA11, ANXA2, ANXA3, ANXA5, ANXA6, ANXA7, AP1B1, AP1G1, AP1M1, AP1S1, AP1S2, AP2A1, AP2A2, AP2B1, AP2M1, AP2S1, AP3B1, AP3D1, APBB1IP, APEX1, API5, APMAP, APOA4, APOB, APOC3, APOO, APOOL, APRT, AQR, ARCN1, ARF3, ARF4, ARF5, ARF6, ARFGAP2, ARGLU1, ARHGAP1, ARHGAP15, ARHGAP17, ARHGAP4, ARHGAP45, ARHGAP9, ARHGDIA, ARHGDIB, ARHGEF1, ARHGEF2, ARID1A, ARID1B, ARL1, ARL2, ARL3, ARL6IP4, ARL6IP5, ARL6IP6, ARL8A, ARL8B, ARMC1, ARMCX3, ARPC1A, ARPC1B, ARPC2, ARPC3, ARPC4, ARPC5, ARPC5L, ASNS, ASS1, ASTN2, ATAD1, ATAD2, ATAD3A, ATAD3B, ATG9A, ATIC, ATL3, ATM, ATP13A1, ATP1A1, ATP1A3, ATP1B3, ATP2A2, ATP2A3, ATP2B4, ATP2C1, ATP5F1A, ATP5F1B, ATP5F1C, ATP5F1D, ATP5F1E, ATP5ME, ATP5MF-PTCD1, ATP5MG, ATP5MJ, ATP5PB, ATP5PD, ATP5PF, ATP5PO, ATP6V0A2, ATP6V0D1, ATP6V1A, ATP6V1B2, ATP6V1E1, ATRX, ATXN10, ATXN2L, AURKB, AZGP1, B2M, BAG2, BAG4, BAG5, BANF1, BASP1, BAX, BAZ1B, BCAP31, BCAS2, BCKDHA, BCKDHB, BCL2L13, BCL7A, BCLAF1, BCS1L, BDH1, BICD2, BID, BKGD, BLTP3A, BMP2K, BOLA2, BPTF, BRAF, BRD2, BRD3, BRI3BP, BRK1, BSG, BTAF1, BTF3, BTK, BUB3, BUD31, BYSL, BZW1, BZW2, C10orf88, C11orf58, C15orf40, C1QBP, C1orf35, C3, C4A, CACTIN, CACYBP, CAD, CALM1, CALR, CAND1, CANX, CAP1, CAPN1, CAPRIN1, CAPZA1, CAPZB, CARM1, CARS1, CAT, CBFB, CBLL1, CBX3, CBX5, CC2D1A, CCAR1, CCAR2, CCDC12, CCDC127, CCDC47, CCDC51, CCDC6, CCDC61, CCDC88C, CCDC90B, CCNA2, CCNB1, CCND1, CCNK, CCNT1, CCT2, CCT3, CCT4, CCT5, CCT6A, CCT7, CCT8, CD180, CD2AP, CD47, CD70, CD72, CD74, CD79B, CD81, CDC37, CDC42, CDC45, CDC5L, CDC73, CDCA8, CDIPT, CDK1, CDK11A, CDK12, CDK2, CDK4, CDK9, CDKN1B, CDKN2AIP, CDS2, CDV3, CELF1, CELF2, CEP131, CEP170, CEP72, CFDP1, CFL1, CGGBP1, CHAMP1, CHCHD3, CHD4, CHERP, CHMP4B, CHMP6, CHORDC1, CHTF8, CHTOP, CIRBP, CISD1, CISD2, CKAP2, CKAP4, CKAP5, CKS1B, CKS2, CLASP1, CLASP2, CLIC1, CLINT1, CLK3, CLNS1A, CLP1, CLPP, CLPTM1, CLPX, CLTA, CLTB, CLTC, CMPK1, CMTR1, CNDP2, CNIH4, CNN2, CNOT1, CNOT2, CNP, COG1, COG4, COG8, COIL, COMMD2, COMT, COPA, COPB1, COPB2, COPG1, COPS2, COPS6, CORO1A, CORO1C, COX15, COX4I1, COX5A, COX5B, COX6B1, COX6C, COX7A2, COX7A2L, COXFA4, CP, CPN2, CPNE1, CPNE2, CPOX, CPSF1, CPSF2, CPSF3, CPSF4, CPSF6, CPSF7, CPT1A, CREM, CRIP1, CRKL, CRNKL1, CROCC, CS, CSAG2, CSDE1, CSE1L, CSK, CSNK1E, CSNK2A1, CSNK2A2, CSNK2B, CSRP2, CSTF1, CSTF2, CSTF2T, CSTF3, CTAGE15, CTBP1, CTDP1, CTNNBL1, CTPS1, CTR9, CUL3, CUL4A, CUL4B, CUL5, CWC22, CWC27, CWF19L1, CXCR4, CYB5B, CYB5R3, CYC1, CYCS, CYFIP2, CYP51A1, DAD1, DAP3, DARS1, DAZAP1, DBN1, DBNL, DBP, DBT, DCAF8, DCD, DCP1A, DCP2, DCTN1, DCTN2, DCXR, DDB1, DDB2, DDI2, DDOST, DDRGK1, DDX1, DDX17, DDX18, DDX20, DDX21, DDX23, DDX24, DDX27, DDX39A, DDX39B, DDX3X, DDX41, DDX42, DDX46, DDX47, DDX5, DDX50, DDX56, DDX6, DECR2, DEK, DERL1, DHCR7, DHODH, DHX15, DHX16, DHX30, DHX36, DHX38, DHX9, DIABLO, DIS3, DKC1, DLAT, DLD, DLST, DNAJA1, DNAJA2, DNAJA3, DNAJB1, DNAJC11, DNAJC2, DNAJC5, DNAJC7, DNAJC8, DNAJC9, DNM1L, DNM2, DNMT1, DOCK2, DOCK8, DOK3, DOLPP1, DPEP3, DPF2, DPM3, DPYSL2, DRC2, DRG1, DSG1, DST, DSTN, DTD1, DTYMK, DUS3L, DUT, DYNC1H1, DYNC1LI1, DYNLL1, DYNLT1, EBP, ECI1, ECI2, ECPAS, ECSIT, EDC3, EDC4, EEF1A1, EEF1A2, EEF1B2, EEF1D, EEF1E1, EEF1G, EEF2, EEPD1, EFTUD2, EHD1, EIF1AY, EIF2A, EIF2AK2, EIF2AK4, EIF2S1, EIF2S2, EIF2S3, EIF3A, EIF3B, EIF3C, EIF3D, EIF3E, EIF3F, EIF3G, EIF3H, EIF3I, EIF3J, EIF3K, EIF3L, EIF3M, EIF4A1, EIF4A2, EIF4A3, EIF4B, EIF4E, EIF4E2, EIF4ENIF1, EIF4G1, EIF4G2, EIF4H, EIF5, EIF5A, EIF6, ELAPOR1, ELAVL1, ELMO1, ELMOD2, ELP1, EMC1, EMC10, EMC4, EMC7, EMC8, EMD, EML4, ENDOD1, ENDOG, ENO1, EP300, EP400, EPB41, EPN1, EPRS1, EPS15L1, ERAL1, ERCC2, ERCC5, ERG28, ERH, ERLIN1, ERLIN2, ERP29, ERP44, ESD, ESS2, ESYT1, ESYT2, ETF1, ETFA, EVL, EWSR1, EXOC4, EXOSC10, EXOSC2, EXOSC4, EXOSC6, EZR, FABP5, FADS1, FADS2, FAF2, FAM107B, FAM162A, FAM3C, FAM50A, FAM76B, FANCI, FAR1, FARSA, FARSB, FASN, FASTKD2, FASTKD4, FAU, FBL, FBXL12, FCHO1, FCRLA, FDFT1, FDPS, FEN1, FERMT3, FH, FIP1L1, FIS1, FKBP3, FKBP4, FKBP8, FLNA, FLOT1, FLOT2, FMNL1, FOXRED1, FTH1, FTL, FUBP1, FUBP3, FUS, FXR1, G3BP1, G3BP2, GAB1, GABARAPL2, GADD45GIP1, GALK1, GALNT1, GALNT2, GALNT7, GANAB, GAPDH, GAR1, GART, GATAD2B, GBA1, GCDH, GCN1, GDI1, GDI2, GEMIN4, GEMIN5, GFM1, GFPT1, GFRA2, GHITM, GIGYF2, GLE1, GLO1, GLRX3, GLS, GLUD1, GMNN, GMPS, GNAI2, GNAI3, GNAS, GNB1, GNB2, GNG7, GNL3, GNL3L, GNPAT, GOLGA3, GOLGA4, GOLPH3, GOT2, GPATCH1, GPD2, GPI, GPKOW, GPM6A, GRB2, GRHPR, GRK3, GRPEL1, GRSF1, GSR, GSTK1, GSTP1, GTF2B, GTF2E2, GTF2F1, GTF2F2, GTF2H1, GTF2I, GTF3C1, GTF3C4, GTPBP4, GTPBP6, GTSF1, GUF1, H1-0, H1-10, H1-4, H1-5, H2AC20, H2AC21, H2AC6, H2AZ1, H2BC11, H2BC17, H2BC5, H3-3B, H3-7, H3C1, H3C15, H4C1, HACD3, HACL1, HADH, HADHA, HADHB, HARS1, HAT1, HAX1, HBA1, HBD, HBG2, HCFC1, HCLS1, HDAC1, HDAC2, HDGF, HDHD5, HDLBP, HEATR1, HEATR3, HELLS, HELQ, HFM1, HGS, HIBCH, HINT1, HIP1, HIP1R, HK1, HK2, HLA-A, HLA-B, HLA-C, HLA-DPA1, HLA-DQB1, HLA-DRA, HLA-DRB1, HLA-DRB4, HM13, HMGA1, HMGB1, HMGB2, HMGB3, HMGCS1, HMGN1, HMGN2, HMGN3, HMMR, HNRNPA0, HNRNPA1, HNRNPA2B1, HNRNPA3, HNRNPAB, HNRNPC, HNRNPD, HNRNPDL, HNRNPF, HNRNPH1, HNRNPH2, HNRNPH3, HNRNPK, HNRNPL, HNRNPM, HNRNPR, HNRNPU, HNRNPUL1, HNRNPUL2, HP1BP3, HPCAL1, HPX, HRG, HS2ST1, HS3ST4, HSD17B10, HSD17B11, HSD17B12, HSD17B4, HSD17B7, HSDL2, HSP90AA1, HSP90AB1, HSP90B1, HSPA14, HSPA1A, HSPA4, HSPA5, HSPA8, HSPA9, HSPB1, HSPD1, HSPE1, HSPH1, HTRA2, HVCN1, IARS1, IARS2, IDH2, IDH3A, IDI1, IFI16, IGF2BP1, IGF2BP3, IGLL5, IK, IKZF1, IKZF3, ILF2, ILF3, IMMT, IMPDH2, INCENP, INPP5D, INTS12, INTS13, INTS3, IPO4, IPO5, IPO7, IPO8, IPO9, IQGAP1, IQGAP2, IRAG2, IRF2BP1, IRF2BP2, IRF2BPL, IRF4, IRF8, IST1, ISY1, ITIH1, ITIH2, ITIH4, ITPR2, ITSN2, JAGN1, JCHAIN, JMJD1C, KARS1, KAT7, KDM1A, KDM5A, KDSR, KHDRBS1, KHSRP, KIF11, KIF22, KIF2A, KIF2C, KIF4A, KIF5B, KIFC1, KIN, KLC1, KMO, KMT2D, KNTC1, KPNA2, KPNA3, KPNB1, KRAS, KRT1, KRT10, KRT14, KRT18, KRT19, KRT2, KRT5, KRT6A, KRT8, KRT9, KTN1, LAMP1, LAMTOR1, LAMTOR3, LANCL1, LANCL2, LARP7, LARS1, LASP1, LBR, LCLAT1, LCP1, LDB1, LDHA, LDHB, LEMD2, LEMD3, LGALS9, LIG1, LIG3, LMAN1, LMAN2, LMNA, LMNB1, LMNB2, LONP1, LONP2, LPCAT1, LPCAT3, LPGAT1, LPXN, LRCH4, LRPPRC, LRRC47, LRRC59, LRWD1, LSM14A, LSM14B, LSM2, LSM3, LSM4, LSM6, LSM7, LSM8, LSP1, LSS, LTA4H, LTF, LUC7L, LUC7L2, LUC7L3, LYAR, LYN, LYPLA2, LYZ, M6PR, MACF1, MACROD1, MACROH2A1, MAD1L1, MAD2L1, MAGEB2, MAGOH, MAGT1, MAP1A, MAP2K2, MAP4, MAPRE1, MAPRE2, MARCHF5, MARCKS, MATR3, MAVS, MBD3, MBNL1, MCM2, MCM3, MCM4, MCM5, MCM6, MCM7, MCMBP, MCTS1, MDC1, MDH1, MDH2, ME2, MED1, MED14, MED17, MEGF8, METAP1, METTL1, METTL14, METTL3, MFAP1, MFF, MGMT, MGST3, MICOS13, MIDEAS, MIF, MIX23, MKI67, MLEC, MLH1, MMAB, MOB1B, MOGS, MORC2, MORC4, MPDU1, MPO, MPZL1, MRE11, MRM3, MRPL1, MRPL10, MRPL11, MRPL12, MRPL13, MRPL18, MRPL19, MRPL21, MRPL22, MRPL3, MRPL39, MRPL4, MRPL44, MRPL48, MRPL49, MRPL50, MRPL54, MRPL57, MRPL9, MRPS10, MRPS16, MRPS18B, MRPS22, MRPS23, MRPS28, MRPS30, MRPS31, MRPS5, MRPS7, MRPS9, MRTO4, MS4A1, MSH2, MSH6, MSI2, MSN, MT-ATP6, MT-CO2, MT-ND4, MT-ND5, MT2A, MTA1, MTA2, MTAP, MTCH1, MTCH2, MTFP1, MTG1, MTHFD1, MTHFD1L, MTOR, MTPAP, MTPN, MTREX, MTX1, MTX2, MX2, MYBBP1A, MYCBP2, MYH10, MYH9, MYL12A, MYL6, MZB1, MZT2B, NAA15, NACA, NAGK, NAMPT, NANS, NAP1L1, NAP1L4, NAPA, NARS1, NASP, NAT10, NBAS, NCAPD2, NCAPG, NCAPH, NCBP1, NCBP2, NCKAP1L, NCLN, NCOA5, NCSTN, NDC1, NDRG2, NDUFA10, NDUFA11, NDUFA12, NDUFA13, NDUFA2, NDUFA3, NDUFA5, NDUFA6, NDUFA9, NDUFAB1, NDUFAF1, NDUFAF3, NDUFB1, NDUFB10, NDUFB11, NDUFB3, NDUFB4, NDUFB5, NDUFB8, NDUFB9, NDUFS1, NDUFS2, NDUFS3, NDUFS5, NDUFS7, NDUFS8, NDUFV1, NDUFV2, NEDD8, NEK9, NELFA, NELFB, NELFCD, NELFE, NFASC, NHP2, NIBAN3, NIFK, NIPSNAP1, NIPSNAP2, NIPSNAP3A, NME1, NME1-NME2, NNT, NOC4L, NOL11, NOL6, NOL7, NOLC1, NONO, NOP14, NOP2, NOP56, NOP58, NOP9, NOSIP, NPM1, NRM, NSDHL, NSF, NSFL1C, NSMCE3, NSUN5, NT5C2, NTPCR, NUBP2, NUCKS1, NUCLEOLIN, NUDC, NUDT21, NUDT5, NUMA1, NUP107, NUP133, NUP153, NUP155, NUP160, NUP188, NUP205, NUP210, NUP214, NUP35, NUP37, NUP50, NUP54, NUP58, NUP62, NUP85, NUP88, NUP93, NUP98, NUSAP1, NUTF2, NXF1, OARD1, OAS2, OCIAD1, OCIAD2, OGDH, OGFR, OGT, OLA1, OPA1, ORC2, ORC3, ORC4, ORC5, ORMDL3, OSBP, OSBPL8, OSTC, OSTF1, OTUB1, OXA1L, P4HB, PA2G4, PABPC1, PABPN1, PAFAH1B1, PAFAH1B2, PAFAH1B3, PAICS, PAK2, PAPSS1, PARK7, PARP1, PATL1, PAWR, PAXBP1, PBK, PBRM1, PCBP1, PCBP2, PCDHA3, PCF11, PCID2, PCIF1, PCK2, PCLO, PCM1, PCMT1, PCNA, PCNP, PDAP1, PDCD4, PDCD6, PDCD6IP, PDE12, PDHA1, PDHB, PDIA3, PDIA4, PDIA6, PDLIM1, PDS5A, PDS5B, PDXDC1, PEBP1, PEF1, PELP1, PES1, PEX11B, PEX14, PEX16, PFDN2, PFDN5, PFDN6, PFKL, PFKM, PFKP, PFN1, PGAM1, PGAM5, PGD, PGK1, PGRMC1, PGRMC2, PHB1, PHB2, PHF5A, PHGDH, PHRF1, PI4KA, PIBF1, PICALM, PIMREG, PIN1, PIN4, PITRM1, PKM, PLAA, PLCG2, PLD4, PLEC, PLK1, PLRG1, PMPCA, PMPCB, PMS2, PMVK, PNKP, PNN, PNP, PNPLA8, PNPT1, POGZ, POLA2, POLD1, POLD3, POLDIP2, POLDIP3, POLG, POLG2, POLR2A, POLR2C, POLR2E, POLR2K, POLRMT, POM121C, POR, PPA1, PPFIBP2, PPHLN1, PPIA, PPIB, PPID, PPIG, PPIH, PPIL1, PPIL3, PPIL4, PPM1G, PPP1CA, PPP1CB, PPP1CC, PPP1R10, PPP1R8, PPP2CB, PPP2R1A, PPP2R1B, PPP2R5C, PPP2R5D, PPP4R1, PPP4R3A, PPP4R3B, PPP5C, PQBP1, PRAG1, PRC1, PRCC, PRDX1, PRDX2, PRDX3, PRDX4, PRDX5, PRDX6, PREB, PRIM1, PRIM2, PRKAG1, PRKDC, PRMT1, PRMT5, PRORP, PRP4K, PRPF19, PRPF3, PRPF31, PRPF38A, PRPF38B, PRPF4, PRPF40A, PRPF6, PRPF8, PRPS1, PRPSAP2, PRRC2C, PRRT3, PRSS21, PRXL2A, PSIP1, PSMA1, PSMA3, PSMA4, PSMA5, PSMA6, PSMA8, PSMB1, PSMB2, PSMB5, PSMB6, PSMC1, PSMC2, PSMC3, PSMC5, PSMC6, PSMD1, PSMD11, PSMD12, PSMD13, PSMD14, PSMD2, PSMD3, PSMD8, PSMD9, PSME1, PSME2, PSME3, PSMF1, PSPC1, PTBP1, PTBP2, PTBP3, PTCD3, PTDSS1, PTGES3, PTP4A2, PTPMT1, PTPN1, PTPN2, PTPN6, PTPRC, PTPRCAP, PTRH2, PUF60, PUM2, PUS1, PUS7, PWP2, PYCR1, PYCR2, PYCR3, PZP, QKI, QPCTL, QRICH1, RAB10, RAB11A, RAB14, RAB18, RAB1B, RAB21, RAB2A, RAB35, RAB5B, RAB5C, RAB6A, RAB7A, RAB8B, RABL3, RAC1, RAC2, RACK1, RAD50, RAE1, RALA, RALGAPA1, RALY, RAN, RANBP1, RANBP2, RANGAP1, RAP1B, RAP2B, RARS1, RASAL1, RAVER1, RB1, RBBP4, RBBP6, RBBP7, RBM10, RBM12, RBM12B, RBM14, RBM15, RBM17, RBM20, RBM22, RBM24, RBM25, RBM26, RBM27, RBM3, RBM33, RBM39, RBM4, RBM45, RBM5, RBM6, RBM8A, RBMX, RCC1, RCC1L, RCC2, RCSD1, RDH11, RDH14, RDX, RECQL, REPIN1, RFC1, RFC2, RFC3, RFC4, RFC5, RHOA, RHOC, RHOQ, RIF1, RIOX2, RMDN3, RMND1, RNASEH2A, RNASEH2B, RNASEH2C, RNF114, RNF20, RNF40, RNH1, RNMT, RNPS1, RP2, RP9, RPA1, RPA2, RPA3, RPL10, RPL10A, RPL11, RPL12, RPL13, RPL13A, RPL14, RPL15, RPL17, RPL18, RPL18A, RPL19, RPL21, RPL22, RPL22L1, RPL23, RPL23A, RPL24, RPL26, RPL27, RPL27A, RPL28, RPL29, RPL3, RPL30, RPL31, RPL32, RPL34, RPL35, RPL35A, RPL36, RPL36A, RPL38, RPL39, RPL4, RPL5, RPL6, RPL7, RPL7A, RPL7L1, RPL8, RPL9, RPLP0, RPLP1, RPLP2, RPN1, RPN2, RPRD1A, RPRD1B, RPRD2, RPS10, RPS11, RPS12, RPS13, RPS14, RPS15, RPS15A, RPS16, RPS17, RPS18, RPS19, RPS2, RPS20, RPS21, RPS23, RPS24, RPS25, RPS26, RPS27, RPS27A, RPS27L, RPS28, RPS3, RPS3A, RPS4X, RPS5, RPS6, RPS6KA3, RPS6KB2, RPS7, RPS8, RPS9, RPSA, RPUSD2, RRBP1, RRM2, RRP12, RRP36, RRP9, RSL1D1, RSRC1, RSRC2, RSU1, RTCB, RTF1, RTRAF, RUFY1, RUNX1, RUVBL1, RUVBL2, S100A11, S100A7, S100A8, S100A9, SACM1L, SAE1, SAFB, SAFB2, SAMHD1, SAMM50, SAP30BP, SAR1A, SARNP, SARS2, SART1, SART3, SASS6, SBNO1, SCAF11, SCAF4, SCAMP1, SCAMP2, SCAMP3, SCAMP4, SCARB2, SCCPDH, SCD, SCFD2, SCNM1, SCO1, SCP2, SDHA, SDHB, SDHC, SEC11A, SEC11C, SEC16A, SEC22B, SEC23A, SEC23B, SEC23IP, SEC24B, SEC24C, SEC31A, SEC61A1, SEC61B, SEC62, SEC63, SEH1L, SEL1L, SENP1, SERBP1, SERPINA3, SERPINB3, SERPINB9, SERPINC1, SET, SETD2, SF1, SF3A1, SF3A2, SF3A3, SF3B1, SF3B2, SF3B3, SF3B4, SF3B5, SF3B6, SFPQ, SFSWAP, SFXN1, SFXN4, SGO2, SH3GLB1, SH3GLB2, SHMT2, SHOC2, SIGMAR1, SIN3A, SIPA1L1, SIT1, SKIC8, SLC12A2, SLC12A9, SLC16A1, SLC1A4, SLC1A5, SLC23A2, SLC25A1, SLC25A11, SLC25A12, SLC25A13, SLC25A17, SLC25A22, SLC25A24, SLC25A3, SLC25A4, SLC25A5, SLC25A6, SLC2A1, SLC35B2, SLC38A1, SLC38A2, SLC3A2, SLC44A1, SLC4A1AP, SLC75A1, SLC7A5, SLIRP, SLTM, SMAD1, SMAD2, SMAD4, SMARCA4, SMARCA5, SMARCB1, SMARCC1, SMARCC2, SMARCD1, SMARCD2, SMARCE1, SMC1A, SMC2, SMC3, SMC4, SMC5, SMC6, SMCHD1, SMG9, SMNDC1, SMPD4, SMU1, SNAP23, SNAP29, SND1, SNRNP200, SNRNP27, SNRNP40, SNRNP70, SNRPA, SNRPA1, SNRPB, SNRPB2, SNRPC, SNRPD1, SNRPD2, SNRPD3, SNRPE, SNRPF, SNRPG, SNU13, SNW1, SNX1, SNX5, SOAT1, SOD1, SON, SORD, SOX11, SOX12, SOX4, SPC24, SPCS1, SPCS2, SPCS3, SPECC1L, SPEM2, SPN, SPTAN1, SPTBN1, SPTLC1, SREK1, SRI, SRM, SRP14, SRP54, SRP68, SRP72, SRP9, SRPRA, SRRM1, SRRM2, SRRT, SRSF1, SRSF10, SRSF11, SRSF2, SRSF3, SRSF4, SRSF5, SRSF6, SRSF7, SRSF9, SS18, SSB, SSBP1, SSR1, SSR3, SSR4, SSRP1, ST13, STAM, STAT1, STAT2, STAT6, STIM1, STIP1, STK4, STMN1, STOML2, STRAP, STRBP, STT3A, STT3B, STX10, STX12, STX16, STX17, STX7, STXBP2, SUB1, SUCLA2, SUCLG1, SUGP1, SUGP2, SUGT1, SUMO1, SUMO2, SUN1, SUN2, SUPT16H, SUPT3H, SUPT5H, SUPV3L1, SURF4, SV2B, SWAP70, SYK, SYMPK, SYNCRIP, SYNE2, SYNGR2, SYVN1, TAF15, TAGLN2, TALDO1, TAP1, TAP2, TAPBP, TAPT1, TARDBP, TARS1, TARS2, TBCA, TBCB, TBCE, TBL1XR1, TBL2, TBL3, TCEA1, TCERG1, TCF12, TCF20, TCF25, TCL1A, TCL1B, TCOF1, TCP1, TECR, TECTA, TENM1, TERF2, TEX10, TF, TFAM, TFIP11, TFRC, THOC1, THOC2, THOC5, THOC6, THOC7, THRAP3, THUMPD1, TIA1, TIAL1, TIMCC, TIMM13, TIMM17A, TIMM21, TIMM44, TIMM50, TIMM8B, TIMM9, TKT, TLE3, TLK1, TLN1, TM9SF2, TM9SF3, TM9SF4, TMCO1, TMED1, TMED10, TMED2, TMED4, TMED5, TMED7, TMED9, TMEM109, TMEM123, TMEM126A, TMEM131L, TMEM160, TMEM205, TMEM214, TMEM259, TMEM268, TMEM33, TMEM41A, TMEM70, TMOD3, TMPO, TMT1A, TMUB1, TMX1, TMX2, TNPO1, TNPO3, TOMM20, TOMM22, TOMM34, TOMM40, TOMM5, TOMM6, TOMM70, TOP1, TOP2A, TOP2B, TOR1AIP1, TP53I11, TPD52L2, TPI1, TPM3, TPM4, TPR, TPRKB, TPX2, TRA2A, TRA2B, TRABD, TRAM1, TRAP1, TRIM21, TRIM25, TRIM28, TRIM33, TRIM4, TRIM72, TRIP11, TRIP13, TRIR, TRMT1, TRMT10C, TRMT6, TRRAP, TSFM, TSG101, TSLIG3A, TSLIG3B, TSN, TSPAN14, TTF2, TTI2, TTLL12, TTYH3, TUBA1C, TUBA4A, TUBB, TUBB2A, TUBB4A, TUBB4B, TUBB6, TUBG1, TUBGCP3, TUFM, TXN, TXNDC17, TXNL1, TXNL4A, TYMS, TYSND1, U2AF1, U2AF2, U2SURP, UAP1L1, UBA1, UBA6, UBAP2L, UBE2D3, UBE2I, UBE2L6, UBE2N, UBE2S, UBE2T, UBQLN1, UBTF, UBXN1, UBXN4, UBXN7, UCK2, UCKL1, UFC1, UFD1, UFL1, UGDH, UHRF1, UPRT, UQCR10, UQCRB, UQCRC1, UQCRC2, UQCRFS1, UQCRH, UQCRQ, URB1, USE1, USP10, USP11, USP14, USP39, USP5, USP7, USP9X, UTP4, VAMP2, VAMP3, VAMP8, VAPA, VAPB, VARS1, VASP, VAV2, VCL, VCP, VDAC1, VDAC2, VDAC3, VIM, VIRMA, VKORC1L1, VMA21, VPS16, VPS26A, VPS33A, VPS35, VPS37B, VPS45, VPS4B, VPS51, VRK1, VTI1B, VTN, WARS1, WAS, WASF2, WBP11, WDHD1, WDR1, WDR3, WDR33, WDR36, WDR43, WDR5, WDR74, WDR75, WDR82, WIPF1, XAB2, XPO1, XPO5, XPO7, XPOT, XRCC1, XRCC5, XRCC6, XRN2, YARS1, YBX1, YBX3, YIF1A, YIPF5, YJU2, YLPM1, YME1L1, YTHDC1, YTHDF1, YTHDF2, YWHAB, YWHAE, YWHAG, YWHAQ, YWHAZ, ZC3H14, ZC3H15, ZC3H18, ZC3H4, ZC3HAV1, ZFPL1, ZFR, ZGRF1, ZHX2, ZMPSTE24, ZNF207, ZNF326, ZNF638, ZNRF2, ZRANB2, ZW10, ZWILCH
